Gene lists read by software from the paper's tables and supplementary files (Rummagene). Names were converted to human gene symbols, whatever the organism studied; row order is not kept.

Genes (5): MUC4, MUC6, MUC5AC, MUC1, MUC2
Column: 41416_2025_2960_MOESM1_ESM.pdf-0-Unnamed_0

Genes (15): CD79A, CEACAM8, IDO1, ARG1, PDCD1, MRC1, ITGAM, CD274, CD68, MS4A1, CD33, IRF4, CD86, CD14, CD163
Column: 41416_2025_2960_MOESM1_ESM.pdf-1-Unnamed_0

Paper: PMC11961615
